Paper: PMC10918901
Gene lists read by software from the paper's tables and supplementary files (Rummagene). Names were converted to human gene symbols, whatever the organism studied; row order is not kept.

Column: 40001_2024_Article_1754.nxml-Table_2-Gene
Genes (10): AKT3 BCL2 CDK4 MAP2K1 MAPK3 MMP16 PIK3CA PROM1 RAF1 SOX2
